Paper: PMC11585812
Source: Rummagene, which extracts columns of genes from supplementary tables. Genes are given as human symbols even where the study used another organism, and not in the table's order.

Column: main.nxml--Gene
Genes (9): ADIPOQ, FASN, LEP, LIPE, PDE10A, PLIN1, PNPLA2, RPL4, UCP1

Column: mmc1.xlsx-MvRsg_6h-ID
Genes (30): ADAMTS18, ADRB2, AREG, CCL7, CITED1, CLDN2, CXCL8, FCHO1, FFAR4, FGFR2, IL1B, KCNB1, KRT79, LHCGR, MGAT3, OASL, PAX5, PCED1B, PCK1, PDE2A, PDK4, PLCB4, PLEKHA7, PM20D1, RTL3, SCN4A, SRCIN1, TNFSF10, UBE2QL1, UCP1

Column: mmc1.xlsx-MvFsk_6h-ID
Genes (226): AADAC, ABCC9, ACTBL2, ACTN2, ADAMTS4, ADAMTS9, ADRA1B, ADRB2, AIRE, ANGPTL4, ANKDD1B, ANXA10, APLN, APOLD1, AREG, ARFGEF3, ATP2A3, AVPI1, AXIN2, BDKRB1, BMP6, BRINP2, C10orf90, C11orf86, C1QL2, C2CD4B, C2orf66, C5AR1, C5AR2, C8A, CACNA1G, CALCA, CASP9, CASZ1, CCDC177, CCK, CCL28, CCR7, CD300E, CD55, CDH22, CHMP1B, CHRDL2, CIDEA, CLVS2, CREB5, CRYBA2, CST2, CTH, CYP21A2, DDIT4, DIO2, DLK1, DNASE1L3, DPYSL3, ECEL1, ELOVL7, EREG, FAM124A, FAM167A, FCER1G, FGD5, FLRT3, FMNL1, FOXF1, FOXQ1, FPR2, FSTL3, GADD45G, GAS1, GK, GLP2R, GPR183, GPRC5A, GPRC5D, HAS1, HAVCR1, HCRTR1, HES4, HMX3, HR, HTRA3, IGFBP1, IGFN1, IGLON5, IL11, IL33, INHBA, IQSEC3, IRF4, IRX6, KCNA10, KCNJ8, KIF19, KLHL13, KRT17, KSR1, L1CAM, LIPG, LPL, LYPD3, MEDAG, MGAT3, MLLT11, MSX1, MT1A, MT1G, MT3, MUC13, MYO5C, NAMPT, NCALD, NIM1K, NKAIN1, NODAL, NPY1R, NR4A1, NR4A2, NR4A3, NTRK1, NTRK2, NTS, NTSR1, OAS1, OASL, OTOF, OVOL1, PABIR3, PCP4L1, PCSK1, PDE10A, PDE2A, PDE3A, PDE4B, PDE4D, PDK4, PENK, PER1, PERM1, PFKFB4, PGAP1, PGBD5, PHLDB2, PHYHIP, PI15, PID1, PITPNC1, PKIB, PNPLA5, PPARGC1A, PPDPFL, PPFIA4, PPP1R3C, PPP1R3G, PRL, PRR5L, PTGES, PTP4A1, PTPRN, RAMP1, RHCG, RHOB, RIMKLA, RNF122, RORA, RTL9, S100P, SDS, SERTM1, SH2D2A, SH3BP5, SH3TC1, SHH, SHISA3, SIK1, SIX2, SLA, SLC16A14, SLC16A6, SLC1A2, SLC2A1, SLC2A13, SLC6A12, SLC6A17, SLC6A3, SLC7A5, SLC8A2, SLCO4A1, SMOX, SORL1, SPOCK2, SST, ST14, ST6GALNAC2, STAC2, STC1, SULT4A1, SV2B, SV2C, SYT12, SYT15, TAC1, TFPI2, TGM2, TGM5, TMEM151A, TMEM184A, TMEM88, TMOD1, TNFRSF18, TNN, TNS4, TP53AIP1, TRABD2B, TRH, TUBA4A, TUBB2A, TUBB2B, UBE2QL1, UCP1, USP2, VMO1, WNT1, WNT10B, WNT6, ZSWIM5

Column: mmc1.xlsx-MvRsg_78h-ID
Genes (391): AADAC, ABCA3, ABCA6, ABCA8, ABCA9, ABCG1, ABHD15, ABHD5, ABLIM2, ACAA2, ACACB, ACAD8, ACADM, ACADS, ACAT2, ACLY, ACOT4, ACOX1, ACSF2, ACSL1, ACSL5, ACSM5, ACSS2, ADAMTS15, ADAMTS18, ADAMTSL3, ADCY5, ADGRB2, ADH4, ADIPOQ, ADIRF, ADRA2A, ADSS1, AGPAT2, AKAP1, ALDH1L1, ALDH5A1, ALDOC, AMIGO2, ANGPTL4, ANKRD53, ANO3, AOC2, AOC3, APOL6, AQP3, AQP7, ARHGEF6, ARMC9, ASAH1, ASPNAT, ASS1, BBOX1, BCL2, BDKRB1, BEST1, BLTP3A, BOK, C14orf180, C19orf12, C3orf70, C9orf72, CA5B, CABLES1, CALCRL, CAMK1, CASZ1, CCDC68, CCDC85A, CCR1, CD14, CD36, CD52, CD96, CDHR1, CDO1, CEBPA, CH25H, CHAD, CHI3L1, CHST8, CIDEC, CITED1, CITED4, CKMT1B, CKMT2, CLCA2, CLDN2, CLGN, CMTM7, CMYA5, CNTFR, CNTNAP3B, COL14A1, COL27A1, COL5A3, CPNE2, CPT1B, CSAD, CSF2RA, CSKMT, CXCL12, CXCL5, CYP19A1, CYP26B1, CYP4F12, DCHS2, DDO, DGAT2, DHCR7, DHRS11, DHRS9, DIO2, DIXDC1, DMRTA1, DMTN, DOCK11, DTX1, DTX4, DUSP8, EBP, ECH1, ECHS1, EFEMP1, EFNA1, EFNB1, EGFLAM, EMP2, EPB41L4B, EPHB3, ESR2, EVI2B, F5, FABP3, FABP4, FAM20A, FAM241A, FAM47E, FAR2, FCHO1, FCRLB, FGF1, FGFR2, FGR, FHL1, FIGN, FITM2, FLVCR1, FLVCR2, FMN1, FNDC1, FNDC4, FRMPD1, FYB1, FZD5, GAB3, GAS2L3, GCH1, GCKR, GDF5, GIPR, GK, GKAP1, GLIPR2, GLP2R, GLYCTK, GPBAR1, GPD1, GPR146, GPR37, GPRC5B, GRHL1, HADH, HADHA, HADHB, HCAR2, HCAR3, HEPACAM, HERC5, HGF, HILPDA, HINT2, HLA-DMA, HMCN1, HP, HSBP1L1, HSDL2, HTR2B, HTRA3, ICA1, IFI6, IL1B, INHBB, INSIG1, IRF8, ISLR, ITGA6, ITIH1, ITIH5, KBTBD11, KCNAB1, KCNB1, KCNIP2, KCNJ15, KCNK2, KCNK3, KCNQ3, KLF11, KLHDC8B, KLHL25, KLHL31, KRT14, KRT7, KRT79, KYNU, L2HGDH, LAIR1, LBHD1, LDHD, LEP, LETM1, LGALS12, LGALS9, LHCGR, LIPE, LIPG, LPCAT3, LPL, LRG1, LRRC8B, LRRN4CL, LTF, MAPK8IP2, MCTP2, ME1, MEOX2, MGAT3, MKNK2, MLYCD, MMP15, MOCS1, MOGAT1, MOSPD2, MRAP, MROH6, MVD, MYO16, MYZAP, NANOS1, NAPRT, NCALD, NNAT, NOCT, NPR1, NR1H3, NRCAM, NSDHL, NUDT8, OAS1, OASL, OSBPL11, OXT, PALMD, PAMR1, PAX5, PCED1B, PCK1, PDE1B, PDE2A, PDE3B, PDK1, PDK4, PDP2, PDZD2, PECR, PEMT, PEX11A, PFKFB1, PFKFB3, PGM1, PKP2, PLBD1, PLCXD1, PLEKHA7, PLEKHG6, PLIN2, PLIN4, PLIN5, PLTP, PM20D1, PNCK, PNMA6A, PNPLA2, PNPLA7, PPP1R1A, PPP1R1B, PRKAR2B, PRL, PRR5, PRXL2A, PTK2B, PWWP2B, QPCT, RAB20, RAC3, RANBP3L, RASSF9, RDH5, RETSAT, RFX8, RGCC, RGL3, RHOB, RNF125, RPH3AL, RPP25, RSPO3, RTN4RL1, RXRG, SCAMP5, SCARB1, SCGN, SCN4A, SCUBE3, SEMA3G, SERPINB7, SFRP1, SFRP2, SGK2, SH2D3C, SHMT1, SLC19A1, SLC22A3, SLC25A1, SLC25A18, SLC25A45, SLC27A3, SLC29A1, SLC29A2, SLC29A4, SLC2A5, SLC43A2, SLC4A4, SLC67A2, SLCO4C1, SNED1, SORBS2, SORT1, SOX9, SPOCD1, SPRY1, SRCIN1, ST3GAL6, STBD1, STX11, SV2A, SYNGR2, SYNPO, TDO2, TGFB2, TGFBR2, TLE1, TM7SF2, TMED5, TMEM135, TMEM140, TMEM53, TMOD1, TNFAIP6, TNFRSF19, TNFSF10, TNNT3, TRHDE, TRIL, TSPAN13, TSPAN15, TST, TUBB2B, TXLNG, UBE2QL1, UBXN11, UCP1, UCP2, VCAM1, VEGFD, VLDLR, VWF, WDR86, YPEL4, ZNF385A, ZP1

Column: mmc1.xlsx-MvFsk_78h-ID
Genes (347): AADAC, ABCB5, ABCC2, ABCC9, ACHE, ACSL4, ADH4, ADM2, AK5, ALS2CL, ANGPT2, ANGPTL4, ANKDD1B, ANKRD1, ANKRD53, ANXA3, APOC1, AQP1, AREG, ARHGAP22, ARHGDIB, ARHGEF16, ARNT2, ASPG, ASPN, ATP1A2, ATP8B1, AVPI1, BAALC, BBOX1, BDKRB1, BDKRB2, BDNF, BIRC3, BMP6, BPIFB4, C12orf56, C1orf198, C2CD4A, C2CD4B, C3, C8orf34, CA2, CACNA1G, CAP2, CARD10, CASZ1, CCDC177, CCDC9B, CCN2, CCR1, CCR10, CCR7, CD14, CD200, CD9, CD96, CDCP1, CDH13, CDH4, CEMIP, CHAC1, CHI3L1, CHIA, CHRDL2, CIDEA, CKMT2, CLCA2, CLDN14, CLDN2, CLVS2, CMPK2, CNN1, CNTNAP4, COL11A1, COL13A1, COL14A1, COL21A1, COL6A6, CPA4, CSF2RA, CST2, CST6, CXCL1, CYP11A1, CYP27C1, CYP2A6, DACT1, DCHS2, DES, DGKI, DIO2, DIO3, DLK1, DMRT2, DNAH5, DNAH9, DSP, E2F7, ECEL1, EDNRB, EEPD1, EFNA1, EGR2, ELFN2, EPB41L4B, EREG, ESM1, EVA1A, FABP7, FAT3, FCRLA, FCRLB, FGF5, FMN1, FMN2, FNDC1, FOXL1, FOXQ1, FRMD5, FRMD6, FRMPD1, FRMPD3, GALNT15, GALNT6, GAS1, GDF5, GIPR, GK, GLYCTK, GOLGA8H, GOLGA8K, GOLGA8T, GPC3, GPR68, GREM1, GREM2, GRIN2A, HAS1, HDAC9, HES4, HHIP, HIF3A, HMGA1, HMGA2, HPD, HSD11B1, HSPE1-MOB4, HTR2B, HTRA3, IGFBP5, IGLON5, IL11, IL1RN, IL32, IL33, IL34, IL4I1, IL6, INHBE, INMT, IRAG1, IRF4, ISM1, ITGA11, ITGA3, ITGA8, ITIH1, KCNJ12, KCNN4, KIAA1755, KLHDC7B, KLHL23, KLHL31, KLHL4, KRT18, KRT19, KRT34, KRT79, KRT8, KRTAP1-5, KY, KYNU, LAMC3, LAMP3, LDHD, LHCGR, LIPE, LMO7, LONRF2, LOXL4, LRATD1, LTBP2, LTF, MALL, MAMDC2, MAP2, MAP3K7CL, MARCO, MBOAT2, MEGF6, MEOX2, MEX3A, MGAT3, MGAT5B, MICAL2, MLPH, MMP1, MMP23B, MMP28, MSC, MSR1, MTSS1, MXRA5, MYO5C, MYOZ2, NAV3, NDRG2, NEK10, NKD2, NOG, NPAS1, NPY1R, NR4A1, NR4A2, NRG1, NTRK2, OASL, OGDHL, OLFML2A, OTOF, OXTR, P2RX6, P2RX7, PAX5, PCSK1, PDE10A, PDE4B, PDE4D, PDE7B, PDK4, PDZD2, PGBD5, PKP2, PLA2G2A, PLEK2, PLEKHA7, PLPPR4, PLXDC1, PM20D1, PODXL, POSTN, POU2F2, PPARGC1A, PRELP, PREX2, PRKG2, PRR16, PRR5L, PRSS12, PRSS3, PSG4, PSG5, PTPN22, PTPRB, PTPRN, RAB3B, RAMP1, RARRES1, RASGRP1, RASSF9, RBM24, RELN, REN, RGS4, RHBDL3, RMI2, RNF128, ROBO4, S100A3, SAMD3, SCG5, SCN4A, SCUBE3, SEMA7A, SERPINA1, SERPINB7, SERPINE1, SFRP4, SGK2, SHH, SHROOM3, SIGLEC15, SLC14A1, SLC16A6, SLC36A2, SLC6A16, SLC6A17, SLC6A3, SLCO1C1, SLCO4A1, SLCO4C1, SNAP25, SNCAIP, SORBS2, SORCS2, SOX6, SPAAR, SPON1, SPP1, ST6GALNAC3, ST8SIA4, STAC2, STC1, SUSD3, TAGLN, TCF24, TDO2, TENT5B, THSD7A, TLL2, TLR2, TM4SF19, TMEM200A, TMEM273, TMEM35A, TMOD1, TNS3, TNS4, TPM1, TRH, TRIB3, TRMT9B, TRPA1, TUBB2B, UACA, UBE2QL1, UCP1, VASH2, VCAM1, VDR, VMO1, WDR86, WNK4, XIRP1, ZNF365, ZSWIM5

Column: mmc1.xlsx-MvRsg_6h_AND_MvFsk_6h-ID
Genes (14): ADRB2, AREG, CCL7, FGFR2, LHCGR, MGAT3, OASL, PDE2A, PDK4, PLCB4, SCN4A, TNFSF10, UBE2QL1, UCP1

Column: mmc1.xlsx-MvRsg_78h_AND_MvFsk_78h-ID
Genes (170): AADAC, ABCA8, ABHD5, ACAA2, ACACB, ACAD8, ACADM, ACADS, ACOX1, ACSF2, ACSL5, ADAMTS15, ADCY5, ADH4, ADIPOQ, ADRA2A, ADSS1, AKAP1, ALDH1L1, ALDH5A1, ANGPTL4, ANKRD53, APOL6, AQP7, ARMC9, ASPNAT, BBOX1, BDKRB1, C19orf12, CALCRL, CASZ1, CCR1, CD14, CD96, CEBPA, CHI3L1, CKMT1B, CKMT2, CLCA2, CLDN2, CNTNAP3B, COL14A1, CSAD, DCHS2, DHRS11, DIO2, DOCK11, DUSP8, ECH1, ECHS1, EFEMP1, EFNA1, EPB41L4B, EPHB3, EVI2B, F5, FABP3, FABP4, FCRLB, FGFR2, FMN1, FNDC1, FNDC4, GDF5, GIPR, GK, GLP2R, GLYCTK, GPD1, GPR146, GRHL1, HADH, HADHA, HADHB, HCAR2, HCAR3, HERC5, HILPDA, HLA-DMA, HP, HSDL2, HTR2B, HTRA3, ICA1, IL1B, ISLR, ITIH1, KCNIP2, KCNJ15, KCNK3, KCNQ3, KLF11, KLHL25, KLHL31, KRT14, KRT79, KYNU, L2HGDH, LBHD1, LDHD, LHCGR, LIPE, LPL, LTF, MEOX2, MGAT3, MLYCD, MOCS1, MRAP, MYO16, NAPRT, NCALD, NNAT, NUDT8, OAS1, OASL, PALMD, PAX5, PCK1, PDE3B, PDK1, PDK4, PDZD2, PEMT, PKP2, PLEKHA7, PLEKHG6, PLIN5, PM20D1, PNPLA2, PNPLA7, PPP1R1A, PRKAR2B, RAB20, RASSF9, RFX8, RHOB, SCAMP5, SCGN, SCN4A, SCUBE3, SEMA3G, SERPINB7, SFRP1, SGK2, SLC22A3, SLC43A2, SLC4A4, SLCO4C1, SORBS2, SPRY1, STBD1, SV2A, TDO2, TGFB2, TLE1, TM7SF2, TMED5, TMEM140, TMOD1, TNFRSF19, TSPAN13, TUBB2B, UBE2QL1, UCP1, VCAM1, VEGFD, VWF, WDR86, YPEL4

Column: mmc1.xlsx-FR_div_F_R-ID
Genes (38): AADAC, ANGPTL4, ANKDD1B, CASZ1, CD96, CHI3L1, CLDN2, CSF2RA, DCHS2, DIO2, EFNA1, EPB41L4B, FRMPD1, GIPR, GLYCTK, HSPE1-MOB4, KLHL31, KRT79, LHCGR, LTF, MGAT3, OASL, PAX5, PDK4, PDZD2, PKP2, PLEKHA7, PM20D1, SCN4A, SGK2, SLC14A1, SLC6A3, TCF24, TDO2, TMOD1, UBE2QL1, UCP1, VCAM1
